Paper: PMC11576882
Gene lists read by software from the paper's tables and supplementary files (Rummagene). Names were converted to human gene symbols, whatever the organism studied; row order is not kept.

Column: 41467_2024_54089_MOESM13_ESM.xlsx-Fig_3_b-c-Unnamed_1; 41467_2024_54089_MOESM13_ESM.xlsx-Fig_3_b-c-Unnamed_2
Genes (40): AMPD3, C3, CA12, CD44, CD82, CTSA, CTSS, CXCL1, DAPK1, DOP1B, DPP4, DSP, FAH, GCLM, GYG1, HDAC7, HMGA2, ITGB4, KYNU, LACC1, LAMB3, LBH, ME3, MYO6, NAMPT, NME7, NRBF2, PAWR, PDLIM7, PFKFB3, PHLDB1, PLIN2, SCARB2, SERPINB4, SSH3, TFPI2, TFRC, TGFB1I1, TPCN1, ZYX

Column: 41467_2024_54089_MOESM13_ESM.xlsx-Fig_6-Unnamed_1
Genes (106): AAK1, ABTB3, ACSM2A, ACSM2B, ADAM28, ADAMTS2, ADGRG1, AK3, AKTIP, ANKHD1, ANKLE2, APELA, APLP2, ASTN1, ATL3, AVEN, BTF3L4, C7, C8A, CA8, CACNA2D1, CARS1, CASQ1, CCNDBP1, CDH1, CDK2, CHRM2, CSTA, CTNNAL1, DAZL, DDX27, DEFB4A, DIO2, DMBX1, ECSIT, FRMD6, GNG4, GOPC, GPT2, GRAMD2B, HABP2, HDAC1, HR, IDH2, IKZF1, IL1RN, IL36B, JPH3, KANK2, KCNJ4, KRT222, LARP1, LDLRAD4, LGR6, LIMK2, LTBP3, MARK2, MED25, MELTF, METTL9, MGP, MRGPRX3, MT3, MYG1, NAA15, NAT8, NHLRC3, NOP9, NUDT16L1, PDZK1, PIGU, PLEKHA5, PNMA1, POLR1A, POLR1C, PPP1R14B, PTPRC, PTRH2, RAP1GDS1, RGL2, RGS20, RIN1, RIOK3, RUNX2, SACK1A, SAMSN1, SIM2, SLC7A14, SNTB2, SRGAP1, TCEAL7, TCN1, TGFBR1, TMEM97, TNR, TRIM62, TSLIG2, TUBB6, UACA, UBE2J1, VAT1L, VEZT, WNK4, ZFR, ZNF281, ZPLD1

Column: 41467_2024_54089_MOESM13_ESM.xlsx-Fig_6-Unnamed_10
Genes (40): C18orf63, CACNB1, CLDN11, COL12A1, COLEC12, CTSO, CXCL5, CXCL8, DCN, F3, FGFR1OP2, FLG2, FXYD6-FXYD2, GALNT13, GBP5, GNG4, GPAT3, HEPHL1, HSD11B1, IDH2, IRAK1, KANK2, KCTD4, KIF23, MCM8, MFHAS1, N4BP1, NUAK1, PLPP3, QPRT, RGCC, SAMSN1, SERPINB3, SGK3, SMCO4, TNFRSF10A, TRUB2, TTC3, VAT1L, WDR59

Column: 41467_2024_54089_MOESM13_ESM.xlsx-Fig_7-Unnamed_1
Genes (70): ACO1, ALDOA, COX4I1, COX5A, COX5B, COX6B1, COX6C, COX7C, CS, DMAC2L, ENO1, ENO2, FH, HK1, HK2, IDH1, IDH2, IDH3A, IDH3B, IDH3G, MDH1, MDH2, NDUFA11, NDUFA12, NDUFA13, NDUFA2, NDUFA3, NDUFA5, NDUFA6, NDUFA8, NDUFA9, NDUFAB1, NDUFB10, NDUFB3, NDUFB4, NDUFB6, NDUFB7, NDUFB8, NDUFB9, NDUFC2, NDUFS1, NDUFS2, NDUFS3, NDUFS4, NDUFS5, NDUFS6, NDUFS8, NDUFV1, NDUFV3, PC, PDHA1, PDHB, PFKL, PFKM, PFKP, PGAM1, PGK1, PKM, SDHA, SDHB, SUCLG1, SUCLG2, TPI1, UQCR10, UQCRB, UQCRC1, UQCRC2, UQCRFS1, UQCRH, UQCRQ
